Paper: PMC9837946
Gene lists read by software from the paper's tables and supplementary files (Rummagene). Names were converted to human gene symbols, whatever the organism studied; row order is not kept.

Column: 13071_2022_Article_5643.nxml--Sample
Caption: The PacBio sequencing platform was used for paired-end sequencing of the amplicons of the V**1**  Alpha_diversityC1C2C3C4T1T2T3T4
Genes (5): C2, C3, C4A, CD4, SLC25A5
